Paper: PMC13441485
Source: Rummagene, which extracts columns of genes from supplementary tables. Genes are given as human symbols even where the study used another organism, and not in the table's order.

Column: 41594_2026_1843_MOESM1_ESM.pdf-2-Mouse_CPL_component; 41594_2026_1843_MOESM3_ESM.pdf-1-Mouse_CPL_component
Genes (9): NLRP14, NLRP5, OOEP, PADI6, SKP1, TLE6, UBE2D3, UHRF1, ZBED3

Column: 41594_2026_1843_MOESM1_ESM.pdf-2-Human_ortholog; 41594_2026_1843_MOESM3_ESM.pdf-1-Human_ortholog
Genes (12): FBXW12, KHDC3L, NLRP14, NLRP4, NLRP5, OOEP, PADI6, SKP1, TLE6, UBE2D3, UHRF1, ZBED3
